Gene lists read by software from the paper's tables and supplementary files (Rummagene). Names were converted to human gene symbols, whatever the organism studied; row order is not kept.

Genes (6): APP, TMPRSS15, RUNX1, PCBP3, TRPM2, DIP2A
Column: pone.0060482.s012.xlsx-Sheet1-Unnamed_8
Caption: of the breakpoint but only one rearrangement formed an in frame coding fusion gene (**Tables S7**)  Rearrangement breakpoints unique to Tc1 Hsa21 and their consequence to gene disruption. Breakpoint position at base pair resolution obtained by sequencing a PCR amplified junction fragment (column 1); ▪, indicates breakpoint was not PCR verified so position is not accurate to base pair resolution; •, indicates the rearrangement was only detected in paired sequence read data obtained in large insert libraries; †† indicates breakpoint is between 24880910 and 24880958, * indicates insertion that’s only known homology is with a region on chromosome 4 (chr4_gl000194_random, 190017–190455); Un, indicates bases of unknown origin; **, indicates chr21 9826532–9826580; ▴ indicates bases 23648470–23648476 appear in 2 breakpoint junction fragments, † indicates bases 23306917–23306930 appear in 2 breakpoint junction fragments; ♦, indicates AT repeat at the breakpoint is most likely to come from the 44314438 side of the breakpoint. Underlined bases are inserted at the breakpoint. Bold bases could originate from either reference sequence. The rearrangement between c21orf34 and TMPRSS15 is part of a very complex rearrangement around 17.7 Mb (hg19), which remains unresolved. Primer sequences and positions used to amplify junction fragments (columns 2–7). Genes disrupted at the breakpoints (columns 8–9).(XLSX)  Click here for additional data file

Genes (9): SLX9, SPATC1L, PRDM15, NRIP1, KRTAP6-1, KRTAP10-10, POTED, DNMT3L, UMODL1
Column: pone.0060482.s013.xls-Sheet1-Unnamed_2
Caption: nonsynonymous, or synonymous and 32 of these had not been previously reported in dbSNP (**Table S8**)  Stop gained, splice site, non synonymous and synonymous SNPs detected NGS reads obtained from 5 paired end libraries unique to Tc1 Hsa21 and not reported in db SNP. Base pair coordinate relative to SNP NCBI37.(XLS)  Click here for additional data file

Genes (213): RCAN1, GATD3, MAP3K7CL, SETD4, SH3BGR, ERG, ATP5PF, TCP10L, GART, SIK1, KRTAP19-3, FAM3B, KRTAP10-11, BTG3, ETS2, SCAF4, TMPRSS15, LSS, TFF3, KRTAP13-4, MRPL39, MRAP, GET1, SPATC1L, PKNOX1, KRTAP12-4, LRRC3, URB1, CBR1, SYNJ1, GRIK1, SLX9, HSPA13, KRTAP6-3, KRTAP21-3, RIPK4, ADAMTS1, KRTAP8-1, ABCG1, KRTAP10-4, SAMSN1, KRTAP10-2, GABPA, NDUFV3, U2AF1, KRTAP15-1, KRTAP19-6, BACH1, RIPPLY3, TSPEAR, NRIP1, KRTAP10-6, AIRE, KRTAP10-10, CHODL, ICOSLG, KRTAP27-1, KRTAP23-1, POTED, CBS, TPTE, KRTAP10-5, KRTAP19-5, UBASH3A, MX1, PTTG1IP, KRTAP24-1, SMIM11, PDXK, SIM2, DSCAM, PRMT2, KRTAP10-8, HMGN1, HLCS, C21orf58, DNMT3L, PIGP, COL6A2, JAM2, KRTAP19-2, ZBTB21, CRYAA, KRTAP20-2, MIS18A, SLC5A3, DONSON, PSMG1, RWDD2B, COL18A1, KRTAP20-4, SON, KRTAP12-2, CXADR, KCNJ6, CHAF1B, KRTAP19-7, KRTAP22-1, KRTAP10-1, PAXBP1, RRP1, KRTAP12-3, IL10RB, HSF2BP, TRAPPC10, SLC37A1, YBEY, CBR3, VPS26C, KRTAP21-1, HUNK, BAGE5, KRTAP7-1, TMPRSS2, IFNAR1, KRTAP11-1, LIPI, SOD1, MCM3AP, KRTAP12-1, UMODL1, ITGB2, COL6A1, TRPM2, KRTAP10-3, KRTAP26-1, BAGE4, DIP2A, CLDN17, USP25, KRTAP19-1, CCT8, EPCIP, KRTAP10-12, MRPS6, MX2, KRTAP20-3, RUNX1, DYRK1A, C21orf91, PRDM15, KRTAP19-8, TTC3, OLIG1, PFKL, SLC19A1, KRTAP10-9, BAGE, KRTAP13-3, PDE9A, LCA5L, ITSN1, USP16, AGPAT3, RSPH1, KRTAP22-2, KCNE1, POFUT2, SUMO3, CFAP298, CSTB, S100B, KRTAP20-1, TFF2, TMEM50B, RBM11, KRTAP6-1, PCP4, KRTAP6-2, KRTAP10-7, PCNT, CLIC6, KRTAP13-2, CFAP410, B3GALT5, C2CD2, BAGE3, KRTAP25-1, BRWD1, HEMK2, TMPRSS3, KRTAP19-4, APP, KRTAP13-1, RRP1B, TFF1, EVA1C, KRTAP21-2, WDR4, CYYR1, MORC3, CLDN14, ADAMTS5, UBE2G2, KCNE2, FTCD, DNAJC28, PCBP3, PWP2, NCAM2, KCNJ15, ADARB1, OLIG2, DOP1B, LTN1, TIAM1, BACE2, IFNAR2, CRYZL1, ATP5PO, CLDN8, IFNGR2, IGSF5
Column: pone.0060482.s009.xls-Sheet1-Unnamed_3
Caption: and c21orf34 are partially duplicated and the original copy is disrupted by further rearrangement (**Table S4**)  RefSeq genes (The NCBI RefSeqGene Project, http://www.ncbi.nlm.nih.gov/projects/RefSeq/RSG/, RefSeq release no.42) on human chromosome 21. The copy number and rearrangement status of each gene is listed.(XLS)  Click here for additional data file

Paper: PMC3626651
